Gene lists read by software from the paper's tables and supplementary files (Rummagene). Names were converted to human gene symbols, whatever the organism studied; row order is not kept.

Genes (504): A2M A4GNT ABCB11 ABCC5 ABCG2 ABHD18 ACP5 ACTL6A ACVR1 ADAT1 ADGRA1 ADGRB2 ADGRL1 ADHFE1 AGBL4 AGGF1 AK5 AKIP1 AKR1B10 ALDH3B2 ALDOC ALK ALMS1 AMBRA1 AMPD1 ANKRD30A ANKRD36B AP2S1 AP3D1 AP3S1 AP5Z1 APBA1 APC2 APOBEC1 ARHGAP31 ARHGEF11 ATG13 ATMIN ATP13A5 ATP1A3 ATP6AP1 ATR ATRX AURKC BEND7 BMPR2 BNC2 BPIFB3 BRCA1 BUD31 C10orf71 C11orf21 C1QTNF1 C20orf173 C22orf23 C2orf78 C8A CACNA1D CACNA1E CACNA2D3 CACNA2D4 CALM1 CALR3 CAPN8 CARD11 CARD14 CASC3 CASP1 CASQ1 CC2D1B CCDC107 CCDC112 CCDC172 CCDC18 CCDC40 CCDC57 CCDC7 CCDC73 CCDC88B CCT8 CD180 CDC27 CDH1 CDH16 CDH2 CDHR5 CDK2AP2 CEBPG CEL CELSR3 CENATAC CFAP100 CHMP1A CHST4 CIB1 CIMAP2 CLDN16 CNDP2 CNTF COL24A1 COL4A2 COL6A3 COL7A1 COMMD6 CPED1 CPSF1 CROCC CSMD2 CSMD3 CTNNAL1 CUBN CWC27 DAO DBF4 DCAF12L1 DCHS1 DCST2 DDX11 DEF6 DENND1A DGKB DGKZ DIXDC1 DLX1 DMBT1 DMD DNAH1 DNAH11 DNAH17 DNAH7 DNAJC18 DNAJC19 DND1 DOCK9 DPEP3 DPH2 DPH5 DRC1 DRD5 DRG2 DST DTD2 DTX2 DYNLT5 EDNRA EEA1 EEF2 EMILIN1 EPHA5 EPHA7 ERI1 ERMARD EVPLL EXPH5 FAM50B FARP2 FASTKD4 FAT1 FAT2 FBLN2 FLG FLT4 FNDC3B GABRR1 GASK1A GATAD2B GATM GCC2 GFI1B GIMAP6 GLB1L GLIS1 GLRA2 GOLGA6A GON4L GORAB GPR137 GPR149 GRHL2 GRIA1 GUCY2C HAL HBD HBS1L HCAR3 HECW1 HGFAC HGS HIGD1C HLA-C HLA-DRB5 HLA-G HLX HMCN1 HMGCR HRNR HSPA6 HTR6 HYCC1 IDH3G IL12RB2 IL22 IL33 IL38 INPP4A INPP5A INTS1 ITGAM ITGB4 ITGB5 ITGBL1 ITPR2 ITSN1 ITSN2 JMY KCNG4 KCNH4 KCNJ1 KCTD20 KDM2B KIF21B KIF27 KIF7 KLHL5 KLRC2 KMT2C KPLCE KRT31 KRT71 KRTAP27-1 KRTAP5-11 KYAT1 L3MBTL1 L3MBTL4 LCT LEKR1 LHX3 LILRA3 LILRB2 LILRB3 LILRB5 LINGO2 LMNB1 LRBA LRIF1 LRP1B LRP2 LRP4 LRPPRC LRRTM1 LRTM2 LTF LUZP2 LYPD2 MAB21L2 MAGI2 MAK MAOB MAP2K4 MAP2K6 MAP4K2 MAPK15 MARK2 MED12 METAP2 MFAP2 MGA MGAT5B MMP17 MMS22L MORC2 MRC2 MRGPRX3 MTA3 MTO1 MUC12 MUC16 MUC5B MUSK MYBBP1A MYBPC1 MYLK3 MYO3A NASP NAXD NBPF1 NBPF3 NCAPG NDST3 NDUFAF4 NDUFS1 NEB NECTIN4 NEK7 NEO1 NEURL4 NFATC2 NFE2L3 NFKBIB NISCH NKX2-1 NOS2 NOTCH3 NRAP NT5C1A NTHL1 NTMT2 NUBP2 NUDT11 NUFIP1 NUP160 NVL OBSCN OGFR OR13H1 OR1N1 OR2J3 OR2L13 OR5H14 OR5L1 OR5L2 OR6C6 OR6Q1 OR8B2 OR9G1 P2RX6 PAK2 PAN2 PAPOLG PBX3 PCDH18 PCDHA2 PCLO PDE4C PDK3 PDPR PEX2 PGAP2 PI4KA PIK3CA PIK3R1 PIP4P2 PITRM1 PKD1 PLCXD1 PLD1 PLEC PLEKHG1 PLS3 PLXNB3 PNMA5 POMT1 PRKCA PROS1 PRPF38A PRSS3 PSIP1 PSKH2 PTH1R PTPRF RAB32 RAB40C RADIL RBBP9 RBL2 RBMX RFX2 RFX6 RHPN2 RICTOR RIMS2 RLN1 RNF213 RPS4X RTL9 RYBP RYR2 SAMD12 SCEL SCFD2 SCN3B SDHA SEC14L6 SEZ6 SFRP4 SGIP1 SH3GL1 SI SIGLEC10 SIPA1L1 SIRPG SLAMF8 SLC16A5 SLC22A11 SLC22A12 SLC24A3 SLC26A7 SLC2A11 SLC30A3 SLC6A11 SLC6A17 SLC6A6 SLC8A1 SLCO3A1 SMCHD1 SMG1 SMG7 SMURF1 SND1 SNRPD1 SORCS1 SORCS3 SOX6 SP140 SPACA1 SPAM1 SPATA31D1 SPATA46 SPEN SPHKAP SPINK1 SPOCK1 SPRR3 SPRYD3 SRCAP SRPK2 SRPK3 SSH1 SSRP1 STAB2 STAT5A SUSD2 SV2B SYBU SYNE2 SYNPO2 TAF4 TG TGM2 THBS1 TIGD7 TLN2 TLR4 TM4SF20 TMEM145 TMEM25 TMEM39A TOPAZ1 TP53 TPST2 TRA2B TRANK1 TRIM51 TRIOBP TRPM6 TSPAN15 TSSK6 TTC16 TTC31 TTI2 TTN TTPAL TULP1 TUT7 TYRO3 UBA6 UBAP2 UBE2D3 UBR4 UCHL5 UGT2B7 UMPS UNC13C UPK3B USF1 USP50 VAC14 VPS53 WDFY4 WDR35 WDR7 WRN XIRP2 XKR5 XKR6 YIPF1 YTHDC1 ZC3H13 ZDHHC11 ZDHHC17 ZIM2 ZNF10 ZNF285 ZNF536 ZNF571 ZNF595 ZNF7 ZNF74 ZNF816 ZNF93 ZNF99 ZNFX1 ZSWIM6 ZXDA
Column: NIHMS1512150-supplement-4.xlsx-Table_S3-Unnamed_50
Caption: 5% (range 0%–16%) as germline-like, and the remaining were absent by AmpliSeq (Figure 1B; **Table S3**)

Genes (1045): A2M A4GNT AADACL2 ABCB11 ABCC5 ABCF3 ABCG2 ABHD14A-ACY1 ABHD18 ACP5 ACTL6A ACTR2 ACTRT2 ACVR1 ADAMTS4 ADGRA1 ADGRB2 ADGRD1 ADGRG4 ADGRL1 ADHFE1 ADRA1A AGBL3 AGBL4 AGBL5 AGFG1 AGGF1 AHCTF1 AHDC1 AHNAK AHNAK2 AIRE AK5 AKIP1 AKR1B10 AKR1D1 ALDH1A2 ALDOC ALK ALMS1 ALOX15 AMBRA1 AMPD1 ANGPTL4 ANKRD10 ANKRD18B ANKRD30A ANKRD34C ANKRD36B ANKRD45 ANTXR1 AP2S1 AP3D1 AP5Z1 APAF1 APBA1 APBA3 APC2 APOBEC1 ARFIP1 ARHGAP31 ARHGDIB ARHGEF11 ARHGEF38 ARHGEF40 ARSJ ASAP2 ASAP3 ASB14 ASPM ATAD2 ATF3 ATF6 ATG13 ATG16L2 ATMIN ATP13A5 ATP1A3 ATP1A4 ATP2C1 ATP6AP1 ATP8B3 ATR ATRX AURKC BABAM2 BAIAP2 BAK1 BBS2 BCAT2 BCCIP BCL6 BEND7 BIN3 BMPR1B BMPR2 BNC2 BPIFB3 BRCA1 BRCA2 BRS3 BSN BUD13 BUD31 C10orf71 C11orf21 C1QTNF1 C1RL C1orf146 C20orf173 C22orf23 C2orf78 C8A CABP4 CACNA1C CACNA1D CACNA1E CACNA1G CACNA2D3 CACNA2D4 CALM1 CALR3 CAMSAP1 CAMSAP3 CAP1 CAPN2 CAPN6 CAPN8 CAPZA1 CARD14 CARMIL3 CARS1 CASC3 CASP1 CASP8AP2 CASQ1 CAT CATSPERB CAVIN2 CAVIN4 CC2D1A CC2D1B CCDC107 CCDC112 CCDC172 CCDC18 CCDC40 CCDC57 CCDC7 CCDC73 CCDC93 CCIN CCNB3 CCT8 CD180 CD209 CD82 CDC20 CDC27 CDCP1 CDH1 CDH16 CDH18 CDH2 CDHR2 CDHR5 CDK2AP2 CDK6 CEACAM19 CEBPG CEL CELSR3 CENATAC CENPE CEP152 CEP250 CES1 CES4A CFAP100 CFAP221 CFHR1 CFTR CGB1 CHCHD2 CHD4 CHMP1A CHST4 CHTOP CIB1 CIMAP2 CKAP2L CLDN16 CLEC4A CLEC4M CNDP2 CNOT6L CNTF COL1A2 COL24A1 COL4A2 COL6A3 COL7A1 COLGALT2 COMMD4 CPD CPED1 CRACR2A CREB3L2 CRNN CROCC CROT CRYGS CSMD2 CSMD3 CSTPP1 CTNNAL1 CTNND1 CUBN CYBA CYP27B1 CYP4A11 DAAM2 DAB2 DAPK1 DBF4 DCAF12L1 DCHS1 DCLRE1C DCN DCST2 DDX11 DDX3X DENND1A DENND5A DERL3 DGKB DGKZ DHX30 DIP2B DIP2C DIPK1B DIXDC1 DLX1 DMAP1 DMBT1 DMD DNAAF9 DNAH1 DNAH11 DNAH14 DNAH17 DNAH7 DNAI7 DNAJB9 DNAJC12 DNAJC19 DNAJC3 DND1 DNMT1 DOCK2 DOCK3 DOCK9 DPEP3 DPH2 DPH5 DRC1 DRD1 DRD5 DRG2 DST DSTN DTX2 DUOX1 DYNLT5 ECI2 ECT2L EDAR EDC4 EDNRA EEA1 EEF2 EFCAB5 EGFR EHD3 EIF3J ELOA ELOA2 ELOVL7 EMILIN1 EML6 ENC1 ENPP1 EPHA5 EPHA7 EPHB2 EPS8L2 ERI1 ERMARD ERN1 ESPNL ESRRA EVPLL EXOC2 EXOC6B EXPH5 EYS F12 FAAP100 FAM13C FAM209B FAM50B FANK1 FARP2 FASTKD4 FAT1 FAT2 FBLN2 FBN2 FBP1 FBP2 FBXO42 FBXW12 FER FFAR1 FILIP1 FLG FLT1 FLT4 FMN1 FNDC3B FOXH1 FRAS1 FREM3 FRMD8 FSHR FTCD FZD1 FZD7 G6PC3 GABRB1 GABRR1 GALNT13 GAN GAREM1 GASK1A GATAD2B GATM GCC2 GFI1B GGT1 GH2 GIMAP6 GLB1L GLIS1 GLOD5 GLRA1 GLRA2 GLRX3 GNL3L GOLGA6A GOLGB1 GON4L GORAB GPR137 GPR149 GPR150 GPR155 GPR39 GPR50 GPRASP1 GPX2 GRAMD1C GRIA1 GRIN2D GRM3 GRN GSTA5 GTF3C1 GUCY1A1 GUCY2C GXYLT1 H3C3 HAL HBD HBS1L HDAC10 HECW1 HECW2 HELZ HERC2 HGF HGFAC HGS HID1 HIGD1C HLA-C HLA-DQB1 HLA-DRB5 HLA-G HLX HMCN1 HMGA2 HNF1A HNF4A HOXD4 HRNR HSPA5 HTATSF1 HTR1D HUWE1 HYCC1 IDH3G IFNA7 IFT140 IGFBPL1 IGFL4 IGSF9B IL12RB2 IL22 IL33 IL38 IMMT ING2 INPP4A INPPL1 INTS1 INTS6 INTS6L INTS8 INTU IP6K2 ITGAV ITGB4 ITGB5 ITGBL1 ITPR2 ITSN1 ITSN2 JAKMIP1 JAKMIP3 JMY JUP KANSL1 KCNA4 KCNB2 KCNG4 KCNH4 KCNJ1 KCNQ2 KCTD11 KCTD19 KCTD20 KDM2B KIAA1755 KIF21A KIF21B KIF27 KIF5A KIF7 KIFAP3 KIR3DL1 KIR3DL2 KLHL22 KLHL26 KLHL27 KLRC2 KMT2A KMT2C KPLCE KPNB1 KRIT1 KRT23 KRT31 KRT6B KRT6C KRT71 KRT8 KRTAP1-5 KRTAP27-1 KYAT1 L3MBTL1 L3MBTL4 LAG3 LCT LDB3 LEKR1 LHX3 LIAT1 LILRA2 LILRB5 LIMA1 LINGO2 LMNB1 LMTK1 LMTK2 LOXHD1 LRBA LRIF1 LRIT3 LRP12 LRP1B LRP2 LRP4 LRP5 LRP8 LRPPRC LRRC24 LRRC27 LRRC49 LRRK2 LRTM2 LTBP1 LTBR LTF LUZP2 LYPD2 LYST MAB21L2 MAGEE2 MAGI2 MAK MAMDC4 MAP2K4 MAP2K6 MAP3K1 MAP3K20 MAP4K2 MAPK15 MAPK8IP1 MARK2 MC3R MCM3AP MED12 MED22 MEF2A MEGF10 MEN1 MFAP2 MGA MGAT5B MIER3 MKRN3 MLXIP MMP11 MMP17 MMP26 MMS22L MORC2 MPHOSPH9 MPP1 MRC2 MRGPRX3 MROH2B MROH7 MRPL4 MSMP MTA3 MTCL3 MTO1 MTRFR MUC12 MUC16 MUC17 MUC2 MUC5B MUC7 MUSK MYBBP1A MYBPC1 MYD88 MYL1 MYLK3 MYO1H NACA NAXD NBPF1 NCAM2 NCAPG NCK1 NCOA6 NDRG2 NDRG3 NDUFAF4 NDUFS1 NEB NECTIN4 NEK7 NEMP2 NEO1 NEURL4 NFAM1 NFAT5 NFATC2 NFE2L3 NFKBIB NISCH NKX2-1 NLRC5 NLRP11 NLRP7 NNMT NOA1 NOD2 NOLC1 NOS2 NOTCH3 NOX3 NPAT NPC1 NPHP1 NPY2R NR3C1 NRAP NRXN2 NT5M NTHL1 NTMT2 NTRK1 NUBP2 NUCKS1 NUDT11 NUFIP1 NUP160 NUP188 NVL ODAD2 ODF4 OGFR OLAH OR10W1 OR13H1 OR1E1 OR1N1 OR2K2 OR2L13 OR2T2 OR2T6 OR2T8 OR5D14 OR5D18 OR5H14 OR5L1 OR5L2 OR6C6 OR6Q1 OR8B2 OR9A2 OR9G1 OSBPL8 OTOA OTOGL P2RX6 PADI1 PAFAH1B3 PAN2 PAPOLA PAPOLG PARVA PATL2 PBX3 PC PCDH10 PCDH11X PCDH18 PCDHA12 PCDHA2 PCDHGA4 PCLO PDCD1LG2 PDE1C PDE3A PDE4C PDE5A PDK3 PEX2 PFDN2 PFKFB3 PGAP2 PGAP4 PGC PHKG2 PHOSPHO2 PHYH PI4KA PIGM PIGN PIK3C2G PIK3CA PIK3R1 PITRM1 PKD1L1 PKD1L2 PKDCC PLAC1 PLD1 PLEC PLEKHG1 PLOD2 PLS3 PLXNB3 PMS1 PNMA5 POLH POLR2B POLR3F POMT1 POU4F3 POU6F2 PPFIBP1 PPL PRDX3 PRG4 PRICKLE2 PRKAG3 PRKCA PROB1 PRODH2 PRPF6 PRPSAP2 PRR14L PRSS3 PRUNE2 PSIP1 PSKH2 PTCH1 PTH1R PTK2 PTP4A1 PTPN21 PTPRF PTPRS PYGM PYROXD1 RAB11FIP1 RAB32 RAB40AL RAB40C RABGAP1 RADIL RALGAPA2 RAPGEF1 RASAL3 RASGEF1A RBBP9 RBL2 RBMX REST RFPL1 RFPL2 RFX2 RFX6 RFX8 RGPD1 RHPN2 RICTOR RIGI RIMS2 RLIM RLN1 RMDN2 RNF133 RNF157 RNF168 RNF213 RNPS1 RPGR RPS27L RPS4X RREB1 RRP7A RTL9 RTN4RL1 RTTN RYBP RYR2 S100A11 SACK1H SARS2 SBF1 SCEL SCFD2 SCG3 SCNN1G SDC4 SDHA SDK2 SEC14L4 SEC14L6 SEC24C SECISBP2 SEL1L2 SERHL2 SEZ6 SFRP4 SGCZ SGIP1 SH3GL1 SHANK1 SHANK3 SHOC1 SHOX2 SI SIGLEC10 SIGLEC16 SINHCAF SIPA1L1 SIRPG SIRT3 SLAMF8 SLC12A4 SLC16A2 SLC16A5 SLC17A7 SLC22A11 SLC22A12 SLC24A3 SLC26A7 SLC26A9 SLC27A5 SLC29A1 SLC2A11 SLC30A3 SLC33A2 SLC35H1 SLC43A3 SLC4A10 SLC4A5 SLC5A10 SLC6A11 SLC6A17 SLC6A6 SLC8A1 SLCO3A1 SLF1 SLITRK5 SMAD4 SMARCD1 SMC4 SMCHD1 SMG1 SMG7 SMURF1 SND1 SNRPD1 SNRPD2 SNX16 SNX2 SNX25 SORCS1 SORCS3 SORT1 SOX6 SP100 SP140 SP4 SPACA1 SPAM1 SPANXN4 SPART SPATA31D1 SPATA46 SPEN SPHKAP SPINK1 SPINK5 SPMIP7 SPOCK1 SPRED2 SPRY3 SPRYD7 SRCAP SRPK2 SRPK3 SRRM1 SRSF12 SSH1 SSRP1 ST18 STAB2 STAG1 STAT5A STIP1 STK16 STK25 SULT1C2 SUSD2 SV2B SVBP SYBU SYNE1 SYNE2 SYNPO2 SYTL1 TAF4 TANGO6 TBC1D10B TBC1D2 TBX18 TC2N TCHHL1 TCTN1 TCTN2 TDO2 TECTA TEKT2 TEX10 TFR2 TG TGFBRAP1 THBS1 THSD1 TIGD7 TIPRL TKTL1 TLN1 TLN2 TLR4 TM4SF20 TMC2 TMEM145 TMEM209 TMEM239 TMEM25 TMEM39A TNFRSF17 TNFSF15 TNIK TNN TNPO1 TNR TNS3 TOP3A TP53 TPST2 TPTE TRA2B TRAF2 TRANK1 TRAPPC6B TREML2 TRIM51 TRIO TRIOBP TRPA1 TRPM6 TSC2 TSC22D1 TSEN34 TSPAN2 TSPAN31 TSSK3 TSSK6 TTC16 TTC31 TTI2 TTN TTPAL TULP1 TXNL4B TYRO3 U2SURP UBA2 UBA6 UBAP2 UBE2D3 UBE3C UBL7 UBQLN2 UBR4 UBXN11 UCHL5 UMPS UNC13A UNC13C UNC45B UNC80 UNC93B1 UPK3B USF1 USP11 USP50 USP8 UVRAG VAV1 VDR VEZF1 VLDLR VPS13C VPS53 VPS8 VWF WDFY4 WDR35 WDR4 WDR7 WDR89 WIPF1 WNT6 WRN XCL1 XIRP2 XKR4 XKR5 XKR6 YES1 YIPF1 YIPF7 YTHDC1 ZC3H13 ZC3H18 ZDHHC11 ZDHHC16 ZDHHC17 ZER1 ZFHX3 ZFHX4 ZFP30 ZIM2 ZMYND11 ZNF10 ZNF121 ZNF142 ZNF17 ZNF318 ZNF462 ZNF467 ZNF486 ZNF536 ZNF541 ZNF544 ZNF571 ZNF595 ZNF676 ZNF7 ZNF74 ZNF791 ZNF804A ZNF816 ZNF821 ZNF831 ZNF93 ZNFX1 ZSWIM6 ZXDA ZYG11A
Column: NIHMS1512150-supplement-5.xlsx-Table_S4-Unnamed_53
Caption: of 62 mutations (range 36–97; p = 0.01, Wilcoxon test; Figures 2A and 2B; **Table S4**)

Paper: PMC6261536
